Paper: PMC7561020
Gene lists read by software from the paper's tables and supplementary files (Rummagene). Names were converted to human gene symbols, whatever the organism studied; row order is not kept.

Column: main.nxml--Unnamed_0
Caption: did not differ significantly in plasma from DOXO-treated mice compared with sham control mice (**Table 2**)  Plasma Cytokine, Chemokine, and VEGF-A Levels (pg/ml) Following Sham (n = 4) and DOXO (n = 8) AdministrationIL-1αIL-1βIL-2IL-3IL-4IL-5IL-6IL-9IL-10IL-12-p70IL-13IL-17ACCL5CXCL1GM-CSFIFN-γMCP-1M-CSFTNF-αVEGF-A
Genes (12): IL5, IL9, CCL5, CXCL1, IL10, CCL2, IL6, IL13, IL3, IL2, IL4, IL17A
